Paper: PMC5617461
Gene lists read by software from the paper's tables and supplementary files (Rummagene). Names were converted to human gene symbols, whatever the organism studied; row order is not kept.

Column: oncotarget-08-61742.nxml--GENE_name
Caption: kit (Qiagen). The quality of the total RNA was determined using a NanoDrop spectrophotometer (ND-**2**)  Primers for qRT-PCRKRT6CKRT15KRT17KRT13ARP2/3GBP1NT5EGALNT5FNLYPD3CLCA2FAKRASSF5CEACAM5ITGA5ITGB1EGR1FOSJUN
Genes (18): CEACAM5, CLCA2, EGR1, FN1, FOS, GALNT5, GBP1, ITGA5, ITGB1, JUN, KRT13, KRT15, KRT17, KRT6C, LYPD3, NT5E, PTK2, RASSF5
